Paper: PMC9108063
Gene lists read by software from the paper's tables and supplementary files (Rummagene). Names were converted to human gene symbols, whatever the organism studied; row order is not kept.

Column: TCA-13-1441-s001.xlsx-2h-Unnamed_0
Caption: increased c‐JUN mRNA expression, which is inconsistent with the results of bioinformatic analysis (Appendix **S1**)  Appendix S1  Click here for additional data file
Genes (147): BPIFA3, ESF1, PIRT, LILRA6, GPHB5, SLAMF8, PRR21, KRTAP5-9, ZNF718, MRGPRX4, CLOCK, JUN, PRDM7, RNASE3, RPGRIP1L, CASD1, KRTAP5-5, KRTAP12-2, CDKN1A, PIK3CB, KRTAP4-4, GJC3, CD5L, TRIP11, WSB1, GPR31, PIK3C2A, KRTAP5-11, LELP1, LIN28A, LCE2D, DENND1B, CD274, NBEAL1, TRIM59, TMEM144, CHORDC1, OR1D5, CSNK1G3, VPS50, SNRPA1, PYROXD1, ARHGAP29, EPHA4, LCE3D, G2E3, SLF1, SLC25A30, LGALS16, DPY19L4, BCHE, UFSP2, LENEP, SPRR1A, OPN1LW, KRTAP5-2, RB1, LCE2A, KPRP, CYP21A2, CSPP1, OR10G2, KRTAP4-2, EID3, ZFYVE16, OR2L8, RPL22, WDR48, MOG, MRE11, KRTAP5-10, RNF185, MTBP, SPRR2F, OR2T27, TMEM87A, MYBL1, PRSS2, KIAA0825, FKTN, KLF6, MMS22L, SPRR2G, BORA, RGS8, NUP43, FCN1, MUC12, CLTRN, ARMC8, JAK2, ZNF850, OR6Y1, KLHL4, ZNF780B, PIGN, LAIR2, BMAL2, AADAC, SLC41A2, KRTAP5-8, KIF15, PCDHB2, PLK4, LEFTY2, UBTFL1, NOC3L, SLC35A1, DUX4, KRTAP10-4, BTG2, MIS18BP1, KRTAP5-6, HTR1A, AZGP1, ALKBH8, KRTAP5-7, CTSE, AQP7, SLC18B1, OR1N1, SMCP, KRTAP5-4, ZNF814, KIF20B, OR4D10, KRTAP5-1, ZNF724, FANCM, EXOC6B, SERPINB9, WRN, OR8B8, PUS7L, KIF18A, APOL4, RFPL3, CWC22, PTX3, GPR50, PM20D1, RECQL, ERVW-1, OR4N4, CENPE, ZSCAN5B, MFN1

Column: TCA-13-1441-s001.xlsx-4h-Unnamed_0
Caption: increased c‐JUN mRNA expression, which is inconsistent with the results of bioinformatic analysis (Appendix **S1**)  Appendix S1  Click here for additional data file
Genes (18): RSRP1, LGALS16, MDM2, OR4K5, BTG2, TIGAR, CDKN1A, JUN, KLF11, FAS, OR2L8, EDA2R, SESN1, TP53INP1, TRIM51, GDF15, OR2L2, POLH

Column: TCA-13-1441-s001.xlsx-8h-Unnamed_0
Caption: increased c‐JUN mRNA expression, which is inconsistent with the results of bioinformatic analysis (Appendix **S1**)  Appendix S1  Click here for additional data file
Genes (44): COX7B, TP53INP1, PTCH2, ZNF492, CKS2, SPATA18, LXN, ZNF814, TMEM100, CENPW, EDA2R, ZNF420, RSRP1, SPX, AMDHD1, GPR22, GDF15, POLH, TDO2, TIGAR, ATOSA, CCNE2, RPL22L1, FAS, SESN1, ABCA8, ACTA2, SESN3, RPS27L, FAM111B, DDIT4, MSMO1, JUN, PIGF, AADAC, S100A4, PDK4, NEFL, ZNF322, KRCC1, TSPAN8, CYP21A2, DUSP1, BTG2

Column: TCA-13-1441-s001.xlsx-12h-Unnamed_0
Caption: increased c‐JUN mRNA expression, which is inconsistent with the results of bioinformatic analysis (Appendix **S1**)  Appendix S1  Click here for additional data file
Genes (140): RRM2B, PNRC1, ZNF780B, LIPG, CYFIP2, VWA5A, CHL1, RFX3, RFX5, HINT3, H3C1, TLR3, FAS, ZNF814, ZKSCAN8, DDIT4, FBXO5, ZNF594, ENSA, GASK1B, RSRP1, ABCA8, CTH, FAM107B, ZNF780A, ATOSA, H3C2, CES1, SCD, H4C2, TMEM100, ERV3-1, LIPH, ZFC3H1, TRIM2, ARMCX3, CDCA4, CDKL5, ZNF283, GLRX, HMGCR, GDF15, COL8A1, CKS2, CDKN1A, PRKAB2, VPS13C, AMDHD1, PTCH2, CLK4, SESN1, KRCC1, TDO2, CPED1, RPS27L, H2BC9, H2AC8, H2AC15, LRRC63, KLF11, TBCK, H1-5, TRANK1, BTG2, CCNE2, ANO5, CALCRL, PDK4, PEX1, LXN, NMRK1, NEFL, ZNF224, H4C14, NBEAL1, ZBED11, SPRY3, BBS10, H1-3, FOSL1, H2AC21, APH1B, GCNA, FAM111B, H2AC16, H3C12, PDCD4, H2AC4, H1-4, C3, PLXNB2, ZNF322, CDSN, THBS1, SESN3, MSMO1, DZIP3, H4C3, CT55, TP53INP1, ZNF234, NT5C3A, H3C7, DUSP1, GPR22, TTC14, MMP1, BTN3A2, H4C4, H4C1, DSC3, AGR2, JUN, ZNF841, FADS2, GPRIN3, EGR1, CCHCR1, AADAC, H1-2, PCMTD1, H2AC14, KDM5B, SPATA18, RAD51AP1, PLCD4, ALPK1, H2AC20, SLC16A4, PLA2G7, ACTA2, H2BC14, PIGF, JUNB, POF1B, CDH10, BBS7, EDA2R, ZNF420, TDRKH

Column: TCA-13-1441-s001.xlsx-24h-Unnamed_0
Caption: increased c‐JUN mRNA expression, which is inconsistent with the results of bioinformatic analysis (Appendix **S1**)  Appendix S1  Click here for additional data file
Genes (242): CLIC2, ACOT13, SERPINB11, MCAM, STAT4, TCEAL9, COX7B, RGS2, GPR37, HVCN1, ATP8B4, SLCO5A1, JUN, MSRB2, ARMCX3, LCP1, ZNF322, JUNB, ACP3, PAPPA2, SLC40A1, C3orf49, QTGAL, PHLDB2, CMBL, ACSS2, DDIT4L, ESM1, PIGF, KDM5B, PLSCR4, FST, LGALS3, GM2A, SCN9A, BBS10, TMEM150A, LUM, FAM216B, BTG2, AMDHD1, AGR2, VPS13C, SERPIND1, NRN1, FHIP1A, DUSP1, SLC15A5, PPARGC1A, IFITM10, KLHL4, TP53INP1, SLC50A1, FADS2, S100A4, ALDH6A1, SCARA5, CD24, CRIP2, PLA2G4A, TPTE2, MSMO1, ABCA8, SEMA3D, EPHX2, RAB39B, PAG1, CCDC68, SUCNR1, IFT20, TRIM2, EPHA4, LTA4H, JUP, GDPD1, MMP1, CT55, SLC2A3, P2RX6, MVP, HMGCL, DLG2, GDF15, RETREG1, SPTSSA, GPR65, SLC46A3, DCLK1, FURIN, EGF, THSD7A, GJA5, CHMP1B, SERPINB1, SCD, PDCD4, IL6, ZNF420, IL1A, SNX16, SELENBP1, HGD, FSTL4, CPED1, WIPI1, ALDH1A1, LXN, TSPAN8, DDIT4, EEIG2, EDIL3, ZNF780A, CALCRL, CHL1, CBLB, KIFC1, ATOSA, ARSK, MR1, SPRY3, GBA1, CRYAB, CDH10, RPL22L1, PDK4, POF1B, LIPH, TCP11L2, BCHE, RIDA, RHOBTB3, GLRX, LRRC63, SLC25A20, TMEM100, PCMTD1, NOSTRIN, CACNB2, FIG4, ACSF2, CD226, SPX, ZER1, SHC4, F2R, TMEM45A, NEU1, CACNA2D1, SNAP23, CAVIN2, IL18, ADGRD1, LYRM9, DHRS1, TFPI, PLA2G7, CASTOR1, DUSP6, GASK1B, OTOGL, THBS1, IFIT2, RSRP1, CFH, SERPINB2, SPATA18, NUDT7, DBI, CD274, H3C6, VTN, RAPGEF4, ZNF594, COMMD6, DNAJC12, BNIP3L, ALDH3A1, MAP2K6, TNFRSF11B, APH1B, CTH, DEFB1, CCL20, KLHL24, BTN3A2, OLFML2A, HPGDS, PAPPA, TMEM135, TMX4, GPRIN3, CASP9, AADAC, TDRKH, RFX5, CYFIP2, BCKDHB, MINDY1, FGG, TRANK1, SOCS3, PTPN13, GALNT5, HBP1, ABCC3, PTCH2, C1S, ABCC9, TMEM144, SESN3, PLCD4, SYT11, BTN3A1, TBC1D19, C3, CNTN1, ACSL1, ARSA, SLC16A4, RRAGD, HINT3, MANBA, ULBP1, FAM107B, FRG1, TMEM205, VWA5A, CYBRD1, VIT, NPR1, CALCOCO1, PLD1, DECR1, DSC3, TMOD1, NR4A1, STARD4, PPP1R3C, GABRE, ACTA2, DOC2B, NMRK1
